Gene lists read by software from the paper's tables and supplementary files (Rummagene). Names were converted to human gene symbols, whatever the organism studied; row order is not kept.

Genes (8): CD86, VSIG4, MS4A4A, IRF5, CD163, IL10, CCL2, CD68
Column: fimmu-13-933165.nxml--Gene_markers
Caption: DDR1 level and the above monocyte, and TAM, M1, and M2 macrophage markers ( **Table 3**)  Correlation between DDR1 level and immune markers of monocyte, TAM, and macrophages of STAD via GEPIA databaseNormalpCD86CD115 (CSF1R)CCL2CD68IL10INOS (ISYNA1)IRF5COX2 (PTGS2)CD163VSIG4MS4A4A

Paper: PMC9353406
